Source: Rummagene, which extracts columns of genes from supplementary tables. Genes are given as human symbols even where the study used another organism, and not in the table's order.

Genes (6): ERBB3, PIK3CA, STAG2, FBXW7, AXIN2, ERBB2
Column: 40246_2025_Article_889.nxml-Table_2-Unnamed_0

Paper: PMC12713239
